Paper: PMC10643606 (part 2 of 2)
Source: Rummagene, which extracts columns of genes from supplementary tables. Genes are given as human symbols even where the study used another organism, and not in the table's order.

Column: 41467_2023_43134_MOESM7_ESM.xlsx-CDDP-Gene; 41467_2023_43134_MOESM7_ESM.xlsx-CDDP_heatmap-Unnamed_0
Caption: Supplementary Data 6
Genes (41): PIK3CB, TUBB, TUBB6, TUBB3, ATM, PIK3CA, PIK3CG, PTGS1, PTK2, FASN, PIK3CD, CHEK1, PRKDC, TOP2A, POLD1, PIK3R5, CCR1, ADORA3, PTK6, POLE, CCR5, CCR9, ATR, TUBB4B, TOP1, PARP1, TUBB2B, PIK3R1, PARP2, PARP3, TUBB2A, PTGS2, PIK3R2, TOP2B, PIK3R3, CCR2, TUBB8, TUBB1, CDK7, TUBB4A, CHEK2

Column: 41467_2023_43134_MOESM7_ESM.xlsx-PM-Gene; 41467_2023_43134_MOESM7_ESM.xlsx-PM_heatmap-Unnamed_0
Caption: Supplementary Data 6
Genes (22): PTK6, TUBB8, TUBB, POLE, TUBB1, CDK7, TUBB2B, PARP3, PARP2, TUBB2A, POLD1, CHEK2, CHEK1, PRKDC, PTK2, TUBB3, TUBB6, PARP1, TUBB4B, TUBB4A, ATM, ATR

Column: 41467_2023_43134_MOESM7_ESM.xlsx-Doxorubicin-Gene; 41467_2023_43134_MOESM7_ESM.xlsx-Doxorubicin_heatmap-Unnamed_1
Caption: Supplementary Data 6
Genes (27): EGFR, TUBB, RXRB, MMP13, RARA, TUBB2A, MMP1, TOP2A, FYN, RARG, TOP2B, MMP8, MMP7, RARB, TUBB8, RORC, RXRA, TUBB6, TUBB2B, TUBB4A, RXRG, TOP1, TOP1MT, HTR4, TUBB1, TUBB4B, TUBB3

Column: 41467_2023_43134_MOESM7_ESM.xlsx-Etoposide-Gene; 41467_2023_43134_MOESM7_ESM.xlsx-Etoposide_heatmap-Unnamed_1
Caption: Supplementary Data 6
Genes (19): RARB, TOP1, TUBB6, TUBB2B, TUBB3, TUBB, RARG, RXRA, TOP2B, RXRB, RXRG, TUBB4A, TUBB1, TOP2A, TUBB8, RARA, TUBB2A, TUBB4B, TOP1MT

Column: 41467_2023_43134_MOESM7_ESM.xlsx-Topotecan-Gene; 41467_2023_43134_MOESM7_ESM.xlsx-Topotecan_heatmap-Unnamed_1
Caption: Supplementary Data 6
Genes (22): RARA, TUBB4B, RXRB, RARB, TUBB1, TUBB2A, PARP1, TUBB, TUBB3, TOP2B, RXRA, TOP1MT, TOP1, PARP2, RARG, TUBB8, PARP3, TUBB4A, TOP2A, RXRG, TUBB6, TUBB2B

Column: 41467_2023_43134_MOESM7_ESM.xlsx-Vincristine-Gene; 41467_2023_43134_MOESM7_ESM.xlsx-Vincristine_heatmap-Unnamed_1
Caption: Supplementary Data 6
Genes (22): TUBB2A, TYMS, TUBB4A, KAT2A, TUBB1, TOP1, RXRA, TUBB8, TUBB3, MTOR, TUBB2B, RARA, TOP1MT, RXRG, RARB, TUBB6, TUBB4B, TOP2B, TUBB, RXRB, TOP2A, RARG

Column: 41467_2023_43134_MOESM7_ESM.xlsx-ATRA-Gene; 41467_2023_43134_MOESM7_ESM.xlsx-ATRA_heatmap-Unnamed_1
Caption: Supplementary Data 6
Genes (10): RARB, RXRB, RXRG, RARG, TOP1, TOP2B, TOP2A, RXRA, RARA, TOP1MT

Column: 41467_2023_43134_MOESM7_ESM.xlsx-JQAD1-Gene; 41467_2023_43134_MOESM7_ESM.xlsx-JQAD1_heatmap-Unnamed_1
Caption: Supplementary Data 6
Genes (6): CRBN, TRPV1, TRPV4, TRPV3, MAP2K2, EP300

Column: 41467_2023_43134_MOESM4_ESM.xlsx-Supplementary_Data_Table_3-Supplementary_Data_Table_3_Comparison_of_SKOOL_and_Brunnelo; 41467_2023_43134_MOESM2_ESM.xlsx-sgRNA-Unnamed_5
Caption: Supplementary Data 3
Genes (653): NDUFAF4, PIK3R2, NDUFA5, NDUFB10, CHRNB1, ALOX5, OPRD1, PTK6, MME, CDK2, DIO1, TUBB8, PTGS1, P2RX7, PTK2, FASN, CHEK1, GRIK4, RXRA, BTK, MMP13, KCNH1, CALCRL, CYP11A1, EPHB3, TRPA1, CACNA1D, HTR3D, F2, GRM5, CHRNB4, ADRB2, ADH1B, NTRK3, FRK, NDUFB8, NDUFB7, FLT3, CHRM4, PIK3CA, MT-ND4, PRKCG, LCK, AR, IMPDH2, CYP11B1, GABRG2, ABCC9, PRKCA, DRD1, CHRND, PDE6G, PDGFRA, KCNF1, ERBB2, AKT2, PRKACA, SLC12A3, BRD4, PRKDC, SLC6A1, POLA1, PRKACB, GCGR, NDUFS3, DHFR, KCNV2, CACNA1H, PTGS2, MAOB, OPRM1, SRMS, MAP3K1, KCNH6, PRKCH, NTRK2, CCR9, TACR2, KCNC3, HTR2A, CPS1, EPHB4, GABRB3, CDK18, NDUFB1, BHMT2, PTGER1, NDUFV1, CYP3A4, GABRA6, UGCG, CA6, NDUFAB1, HTR3C, CDK7, PDE5A, NDUFB11, SLC5A2, LIPF, CA9, TUBB4A, SCN8A, KCNG4, CDK16, ALDH5A1, KCND2, ANO1, TRPV4, NDUFS4, HTR3B, PDE6H, THRA, HDAC4, FLT1, TPO, PDE9A, PIK3R1, HTR1F, PIM2, AVPR2, PDE1C, NDUFB3, HDAC1, FGFR1, KCND3, MAPK14, ITK, SCN2A, CDK10, YES1, KCNG1, NDUFS1, CRBN, VKORC1, CACNA1S, NPY5R, OPRL1, NDUFB4, CDK6, CACNA2D1, MDM2, FLT4, GRIA4, WEE1, F10, PTGDR, SLC22A6, FDPS, HCN4, CA5A, TACR1, KCNA5, PDE6B, RARB, GSR, SRD5A2, HDAC9, GSK3B, NDUFA13, HDAC2, PRKD3, HRH4, KCNH5, TUBB3, COXFA4, GABRG1, TYR, DDR2, GRM2, MMP7, KCNA1, AVPR1A, SCNN1B, MAP3K10, CHRM5, GSK3A, CHRNA3, CCR1, SCN4A, EPHB6, PDPK1, DRD5, MT-ND2, HDAC6, EPHA7, KCNMA1, HTR1A, HRH1, RYR3, AGTR1, KAT6B, PDE8B, MTNR1B, ATM, GABRA5, MMP8, GRIN2B, SGK1, NDUFV2, CDK13, PAH, PAK4, TYK2, TACR3, EPHA4, PDE3B, HRH2, PRKCQ, MGAM, PDGFRB, BCR, RPS6KB1, KCNK3, KIT, KCNJ8, TUBB2A, PTGDR2, IMPA1, RORC, REN, FAAH, EPHA5, DPP4, NDUFA10, CHRM1, KCNQ2, KCNA10, ERBB4, MT-ND4L, HTR4, EPHA10, ADORA3, KCNA7, CDK19, EPHA6, KCNH3, MT-ND1, HTR1B, SCNN1A, JAK1, KCNK10, CACNA1F, ABAT, S1PR4, PDE8A, PLK4, SRD5A3, JAK3, IGF1R, EPHA8, TYMP, SRPK1, KCNH4, NDUFA12, MMP1, KCNS2, KCNA3, PPARG, PIK3R5, CXCR4, KCNG2, BCL2L1, PRKCB, GGCX, SIGMAR1, MET, NDUFB2, HTR1D, KCNG3, COMT, CDK15, CHRNG, GAA, HRH3, NDUFS5, PDE1A, EPHA1, PRKCZ, CDK1, SRC, CSNK2A1, NDUFA9, MAPK3, GABRA1, ESR1, CXCR2, GRIN2C, HTR3E, CACNA1I, MC4R, ADRA1A, ACVRL1, SLC22A11, ABCA1, SLC18A2, DRD2, MAPK1, ALK, ROCK1, PIM3, PDE4D, DRD3, MPL, TOP1, BDKRB2, ADRA1D, PTGIR, ARAF, ADRA1B, TXNRD1, MAPK8, BRD2, SCN7A, CYSLTR1, PLK1, ACHE, HCRTR2, PDE7B, TOP1MT, CDK8, TUBB2B, CA4, PDE4A, DDC, FGFR2, GRIN2A, ADORA1, ABL1, HTR2B, NDUFS6, PDE7A, KCNJ2, VDR, CHRNA4, PARP3, PDE2A, AURKB, TUBB6, KCNB1, KCNQ4, PPARD, CACNA1G, PRKCE, KCNC1, INSR, AMY2A, GRIA2, NPC1L1, OPRK1, HTR6, PRKACG, MAP3K12, NDUFA7, HDAC7, PTGER4, SLC6A3, GABRA2, ATP1A3, ABCC8, PDE6C, RXRB, NDUFS8, TRPV3, PDE4B, CLCN2, PRKD1, NR1H4, SCNN1G, S1PR5, SCN11A, ATR, KCNQ1, PTGFR, HDAC8, EZH2, PIK3R3, TLR9, TRPV1, PDE4C, EPHB1, KCND1, AKT1, CDK12, DRD4, NDUFS7, ADRA2B, MAP2K1, CDK14, ADA, HTR2C, SLC22A12, CA14, GRIN3B, XDH, P2RY12, IMPDH1, KEAP1, S1PR3, SCN9A, EGFR, S1PR1, S1PR2, PRKCD, PIK3CB, ADH1A, NDUFC1, GLRA1, ADORA2B, MTNR1A, SLC29A1, ESR2, ADH1C, NR3C1, EDNRB, KCNH7, CRHR1, KCNH2, GRIN2D, EPHB2, GRIK3, PLAT, FYN, TYMS, NDUFS2, MTOR, CDK20, NTRK1, PDE1B, KCNC4, MEN1, CHEK2, NDUFA2, IDH2, CA2, RRM1, NDUFA6, EP300, CHRNA1, TEK, PDE6D, GRIK2, CDK17, HDAC3, KCNA4, CHRNB2, TH, NDUFAF2, PLG, GABRA4, BLK, MTTP, CCR2, SCN3A, CA3, CHRM3, CHRM2, SRD5A1, TOP2A, KAT6A, RAF1, PDE3A, GABRB2, KCNK18, CYP19A1, NDUFB9, PIM1, KCNC2, SYK, MAPK10, HCK, EDNRA, NR3C2, ADRB3, TUBB4B, AXL, ADRB1, HTR7, MAP3K9, RET, TUBB, KCNV1, HTR3A, THRB, TRPM8, GRIK1, KAT2A, HDAC10, PTGER2, CDK9, GRIN3A, MT-ND3, COXFA4L2, NR1H3, JAK2, DNMT1, POLD1, CDC7, CYP3A43, AURKC, CASR, CDK4, EPHA3, FGFR4, NDUFAF1, CA1, NR1H2, ERBB3, PPAT, RARA, NDUFA8, ODC1, NDUFA1, MT-ND5, MCL1, MT-ND6, HMGCR, CYP3A5, F2R, GABRB1, SCN5A, KCNK9, HSD3B2, HCRTR1, NDUFAF3, TTK, CDK3, GRIN1, ATP1A1, CDK5, NDUFC2, DPEP1, KCNJ11, CCR5, RRM2, PIK3CG, SMO, CACNA1C, CXCR1, MAPK9, GRM3, KCNA2, GRIK5, CA13, PPARA, SLC22A8, ATP1A2, KCNS3, SV2A, SCN1A, KDR, KCNS1, NDUFA3, MAP2K2, HDAC11, MAPKAPK2, CHRNA7, FKBP1A, BCL2, IKBKB, ITGB3, IDH1, PIK3CD, CHRFAM7A, GART, MAPK11, PSMB5, SLC6A2, GABRA3, MYC, NDUFB6, CSF1R, GUCY1B1, KCNH8, ATP1A4, FFAR1, AKT3, CCKBR, CACNA1B, CDK11B, RPS6KB2, DOT1L, TUBB1, PNLIP, CYP17A1, PARP2, FGR, MAPKAPK5, ADRA2A, PRKCI, ATP4A, NDUFB5, SLC6A4, FGFR3, ACE, MST1R, C5AR1, MAP3K5, CYP3A7-CYP3A51P, ADRA2C, BRD3, CA5B, GPD2, CFTR, AVPR1B, P2RX3, CA7, CA12, KCNQ3, PTGER3, GRIA3, KCNB2, CHRNE, KCNA6, SCN10A, PDE6A, NDUFV3, ALDH2, GRIA1, AURKA, TOP2B, RYR1, RARG, BHMT, MAOA, NDUFA11, ADORA2A, PGR, BDKRB1, MYCN, PDE10A, CNR2, GABBR1, MAP3K11, DHODH, ROCK2, KCNN4, RXRG, KCNQ5, GNRHR, HDAC5, TLR7, EPHA2, HPD, CNR1, KCNK2, GABRG3, DNMT3A, LYN, POLE, CYP3A7, PARP1, SLC12A1, BRAF

Column: 41467_2023_43134_MOESM4_ESM.xlsx-Supplementary_Data_Table_3-Unnamed_7
Caption: Supplementary Data 3
Genes (643): ATP1A2, FYN, CXCR2, MAPK8, KCNA7, NR1H2, ADRA1A, CCR5, CDK9, MC4R, CDK17, SLC6A2, CHRNA3, ADORA1, CDK10, CDK1, ATP1A4, CDK11B, SLC5A2, PLAT, ITGB3, NDUFS7, PTGER1, TYR, MAP3K1, TRPM8, KCNA5, AVPR2, KCNK3, MPL, NDUFAF1, SCN2A, GRIN2A, SLC22A6, SCN9A, CHRNA4, DDR2, ADRB3, AVPR1A, SCNN1B, NDUFB9, XDH, HTR3D, GABRG3, ADRA1D, CHRND, CACNA1H, HRH3, CACNA2D1, EPHA1, PTGDR2, CHRM3, NDUFC1, PTGER4, PTGIR, CYP3A43, IKBKB, SCN4A, PRKACA, MAPK1, ERBB2, GCGR, GPD2, DRD3, RPS6KB1, NDUFAF3, SLC12A3, KCNQ1, KCNG2, CDK2, SRD5A1, PDE3A, TYMS, DHFR, AURKB, CLCN2, AKT3, GABRA3, CA9, GABRA6, PTGER3, F10, GRIK3, COMT, HDAC8, HDAC7, CHRNB1, KCNQ3, AKT1, HTR7, GSK3A, HRH4, SRC, HCN4, CDK19, CA6, TOP1, KCNV1, NDUFB8, ABCC8, ALDH5A1, TOP2B, GNRHR, HRH1, KCNB1, CDK12, KCNA6, KCNA3, PDE6H, MTTP, GABRA5, CYP3A5, KCNA2, CACNA1C, MAPKAPK2, PSMB5, KCNA4, KCNH3, KCNH1, KCNC1, TRPV1, KDR, KCNB2, HSD3B2, ADRA1B, TEK, PDE5A, PDE1A, KCNJ8, ABCA1, HCRTR2, PRKCD, PDE1C, FLT3, PIK3CG, PAK4, KCNG4, COXFA4L2, NDUFA6, KCNF1, EPHA3, CDK20, CACNA1S, HDAC5, SV2A, ALDH2, GRIK5, S1PR4, KCNN4, OPRK1, HDAC4, AURKC, NDUFB5, EPHA4, PTGFR, MAP2K1, POLD1, SCN7A, PTGDR, PAH, VKORC1, NDUFC2, POLA1, BTK, CDK4, MAP3K10, ITK, MAPK14, KCNH4, KCNH6, PDE4C, PDE6B, CA5A, IMPA1, KEAP1, PIK3R3, KCNS3, MAOA, NDUFB3, OPRD1, FGFR4, NDUFB6, GABRA2, CACNA1G, NDUFA9, PIK3R2, YES1, MET, CALCRL, MTNR1B, AXL, PRKCQ, AKT2, PDE7B, NPC1L1, NDUFB4, ADRA2B, MAPK9, HTR1F, TTK, AMY2A, F2R, HCRTR1, GABBR1, KCNG1, KIT, RXRG, ADRA2C, SRMS, GRIA1, MYC, KCNC4, CACNA1D, PTGS1, RYR3, NDUFS4, ADORA2B, CHRFAM7A, NDUFA12, ABAT, KCND2, PDE7A, BRD4, DPP4, DPEP1, EPHA10, NDUFAF2, CXCR1, BCR, CNR1, PPARD, KCNA10, CRHR1, NR1H3, PDE6G, S1PR1, BLK, EGFR, PRKD3, TLR7, NDUFS5, EDNRB, GABRB1, ATM, HTR4, NDUFA7, SRPK1, NTRK3, CYP11A1, PDE10A, GRIK2, SCN5A, DOT1L, EPHB3, TACR3, COXFA4, EPHB4, PARP3, HPD, HTR3C, LYN, ACVRL1, CA7, CYP3A7-CYP3A51P, HTR3E, CDK15, GABRG1, ATP1A3, CSNK2A1, TUBB4A, NPY5R, ESR1, ODC1, NDUFV3, PRKCZ, KAT2A, CA4, CDK13, PIK3CA, SLC6A4, ATR, TACR2, PRKCA, FASN, CHEK2, RARA, INSR, MGAM, GLRA1, KCNMA1, ADH1B, CHRM5, CYP3A7, NDUFA8, PTK6, SCN8A, NTRK2, CCR9, TH, GABRB3, C5AR1, CCR1, CHEK1, RARB, OPRL1, EPHA8, PDE4B, HTR6, SMO, ARAF, CDK7, PRKDC, HTR1B, EP300, GRIK4, MAOB, HDAC6, SCN11A, HDAC3, CDK5, KCNH5, F2, PDE1B, CYP3A4, ABL1, GRIN2C, SCN1A, KCNK18, PIK3R5, NDUFB2, MAP3K9, CASR, MAPK11, VDR, ROCK2, DHODH, FLT4, TRPV4, PLG, MAP3K5, OPRM1, RORC, PDE4D, CA1, PDGFRB, NDUFA3, ADORA2A, ANO1, RRM1, FGFR1, HMGCR, IDH2, SLC22A12, TUBB2B, PIK3R1, ATP4A, PIM2, BHMT, BDKRB2, SLC6A3, MAPK3, MCL1, ATP1A1, CA14, IMPDH1, PDGFRA, PRKCH, EPHA5, RXRB, MAPKAPK5, BCL2L1, PPARA, P2RX7, ADRB1, KCNK10, ADRA2A, PDE9A, NDUFS6, SRD5A3, ALK, GRIN1, ADH1C, PIK3CD, ADA, ERBB3, TACR1, AR, MAPK10, UGCG, CHRNB2, JAK2, PRKCE, ADRB2, NDUFB10, KCNS2, FRK, SLC18A2, KCNQ2, KCNK9, SGK1, KCND1, TUBB8, CDK6, CDK18, TRPA1, NDUFA10, FDPS, CCKBR, PDE8B, SRD5A2, NDUFA2, DDC, CHRM1, CA2, CRBN, CYSLTR1, CHRNA7, NDUFA1, SCNN1G, HTR2B, MMP7, TUBB6, ACHE, FAAH, CPS1, NDUFB7, KCNA1, PLK1, PRKCB, ADORA3, CDK16, KCNJ11, HTR2A, RYR1, LCK, CA5B, CDK14, PNLIP, CYP17A1, PDE6A, CA13, MAP2K2, ACE, EPHA6, P2RX3, GRIN2D, FLT1, PIK3CB, HTR2C, SIGMAR1, KCNH7, PRKD1, MAP3K11, TUBB1, EPHB2, FFAR1, JAK3, NDUFV1, TRPV3, CACNA1I, FGFR3, MMP1, GSK3B, CCR2, CNR2, TUBB3, KCNV2, THRB, SCNN1A, ALOX5, HDAC9, GRIN3A, TLR9, CHRNA1, GRM3, PTGS2, MMP8, BHMT2, GRM2, KCNC3, NDUFA5, S1PR2, P2RY12, GART, EZH2, SCN3A, KCNK2, PDE8A, NDUFS1, PARP1, DRD5, HDAC2, DRD1, TPO, SLC22A11, PRKACB, MDM2, BCL2, PLK4, CHRNB4, NDUFAB1, HTR3B, KCNC2, FKBP1A, GAA, HDAC1, DRD2, PPAT, AGTR1, KCNQ5, CDC7, PDE6C, ADH1A, EPHB1, TYK2, CDK3, MEN1, S1PR3, NDUFB1, CHRNG, EPHB6, SLC29A1, IGF1R, MYCN, THRA, BDKRB1, GRIN3B, KCNG3, MST1R, CXCR4, GRM5, IDH1, FGFR2, PIM1, PTK2, CFTR, PDE6D, NTRK1, KCND3, RRM2, DRD4, DNMT1, BRAF, NDUFS8, GSR, POLE, EPHA7, GRIA2, SYK, NDUFS3, EPHA2, EDNRA, GRIA3, MME, RAF1, CHRM4, BRD2, PRKCG, GGCX, SCN10A, CYP19A1, DIO1, HTR1A, IMPDH2, CHRNE, MTNR1A, KCNJ2, REN, CHRM2, TOP1MT, PRKCI, PTGER2, HDAC10, KCNH2, PDPK1, TYMP, ESR2, NR3C1, TXNRD1, CACNA1B, BRD3, SLC22A8, GRIN2B, GABRG2, PGR, AURKA, S1PR5, KAT6B, NDUFA11, ABCC9, PDE3B, TOP2A, TUBB, KCNH8, FGR, JAK1, RXRA, HRH2, ERBB4, PPARG, GABRA4, GABRB2, GABRA1, CACNA1F, NDUFB11, MMP13, PDE2A, GRIA4, NDUFS2, PRKACG, KCNQ4, CSF1R, WEE1, PARP2, TUBB2A, DNMT3A, CA3, HTR3A, TUBB4B, HCK, NDUFAF4, RPS6KB2, HDAC11, LIPF, MAP3K12, KCNS1, AVPR1B, SLC6A1, HTR1D, NDUFV2, MTOR, ROCK1, NDUFA13, CA12, SLC12A1, RET, PDE4A, NR1H4, CYP11B1, RARG, PIM3, NR3C2, GRIK1

Column: 41467_2023_43134_MOESM10_ESM.xlsx-F4j-l_Candidates_in_NB-Target_identified_in_CRISPR
Caption: Supplementary Data 9
Genes (111): CHEK2, SLC29A1, GSR, BCL2L1, TXNRD1, CHRNA3, PDE6A, BHMT2, PRKCG, ABL1, MDM2, KCNH3, HTR1A, MGAM, COMT, KCNQ5, RPS6KB1, CDK9, ADORA1, HDAC4, CACNA1D, HDAC2, PRKDC, ALDH2, KCNC3, RXRG, CFTR, PDE1B, FKBP1A, NDUFA6, SLC18A2, PRKD3, RAF1, MAPK1, KCNV2, BDKRB2, AURKB, PIK3CA, MAPKAPK2, PGR, CYP3A4, CDK12, F10, RRM1, YES1, PDGFRB, HCK, PDGFRA, NDUFA11, CHRNB2, TYMS, NTRK2, PRKCB, MAPK14, CHRFAM7A, PDE4C, CDC7, MET, DRD4, PTK2, NDUFB8, BLK, CYP3A5, RARA, KCND3, KCNK10, TUBB4A, CA7, DRD1, TUBB, KCNK18, CDK1, CHRM4, EGFR, ANO1, CCR2, CCR9, BCR, CACNA1S, FGFR3, KCNMA1, CDK2, MAP3K10, CDK4, FYN, KEAP1, THRA, BCL2, DPP4, NDUFB7, ACHE, HDAC5, DHFR, FAAH, RYR1, NTRK1, PTGER1, ADORA3, PDE7B, SLC6A4, IKBKB, CDK5, GRM2, HDAC9, RET, RARG, AR, CLCN2, CACNA1G, SRC, GRIN2A

Column: 41467_2023_43134_MOESM2_ESM.xlsx-Essentiality-Unnamed_1; 41467_2023_43134_MOESM2_ESM.xlsx-Essentiality-Unnamed_3; 41467_2023_43134_MOESM2_ESM.xlsx-Essentiality-Unnamed_5; 41467_2023_43134_MOESM2_ESM.xlsx-Essentiality-Unnamed_7; 41467_2023_43134_MOESM2_ESM.xlsx-Essentiality-Unnamed_9; and 9 more
Caption: Supplementary Data 1
Genes (638): GCGR, TUBB6, ADRB2, PRKCB, KCNA10, NDUFAF4, FLT1, ADRB1, CA4, HCK, AKT3, KCNH8, KCNF1, ABL1, PDE6D, HCRTR1, MAPK1, LCK, FLT3, EDNRA, HRH4, CYP3A4, PIM2, GRIA3, ABCC8, SLC22A6, CDK20, HRH1, PRKCG, SV2A, TUBB, TUBB4A, KCNJ2, CNR1, CDK1, DPP4, MAPK8, AKT1, ADH1B, ITK, PRKD1, TYK2, CA12, BHMT2, HTR3E, MET, CYP19A1, ESR1, THRA, PPARA, PIK3CG, RPS6KB2, CDK6, IGF1R, FGFR2, ATP1A1, PLK4, SRC, RARA, CDK14, CLCN2, GSK3A, GABBR1, GABRA3, ALOX5, NDUFA5, GRIA1, DRD3, NDUFB7, HTR1D, PRKCA, RARG, NDUFS7, GABRB1, MMP13, HDAC2, SRD5A1, TH, C5AR1, TUBB8, KCNC2, GABRA2, CACNA2D1, GRIA2, EP300, PARP1, PDE10A, TACR2, EPHB2, ARAF, S1PR2, NDUFB10, GRIN2B, TPO, MAPK10, BCL2L1, SYK, FFAR1, NDUFA11, BRD4, CHRM4, SLC6A2, IMPA1, GRIA4, TOP1MT, HDAC3, ADRA2B, NDUFAF3, AGTR1, TRPV4, MAOA, TUBB4B, MAP3K11, CALCRL, COXFA4L2, CACNA1H, GAA, PLK1, COXFA4, AVPR1A, GRM3, SRD5A3, OPRM1, ABAT, GRIK2, JAK1, NR1H2, AXL, NR1H4, GABRA6, MMP8, KCNH3, HTR3D, ADORA2B, GLRA1, RXRG, FGFR1, ADRA2C, TOP1, KCNG2, KCNMA1, CSF1R, SLC22A8, MAP3K10, CHRND, RYR3, MMP1, EPHB6, NDUFB6, RXRB, EPHA3, CACNA1C, PDE1B, TUBB3, MAP3K12, DNMT1, PDE1A, CACNA1D, CHRM1, BCR, CDK17, NDUFB9, KCNQ2, HRH3, KCNC3, AKT2, MC4R, HDAC5, PTGDR2, YES1, MAP3K5, PIK3CA, FGR, PTGDR, NDUFB2, OPRK1, MYC, HTR4, CXCR1, DRD4, CA9, THRB, DOT1L, KDR, GRIK4, CDK3, HDAC1, NDUFAF2, CA14, SCN1A, SCNN1B, GRM2, SCN7A, GABRA5, PRKD3, NDUFA2, SLC22A12, CRBN, NDUFB3, MCL1, PDE3A, ADH1A, MAP2K1, KCNA6, PLAT, HMGCR, CHRNA4, NTRK2, DRD1, CYP11A1, ADRA1B, HDAC9, ADRB3, DHODH, PRKACA, CCR2, NR1H3, NR3C1, GRIN2A, HTR1F, KCNQ3, CDK12, GABRA4, GNRHR, PDGFRB, ACVRL1, CA6, PDE8B, KCNH5, FDPS, TRPA1, DDR2, SMO, NDUFS5, KCNA7, EPHA7, S1PR5, MTTP, BCL2, P2RY12, CA7, EPHB3, ALK, RARB, KCND2, KCNG1, F2, MYCN, KIT, DPEP1, CDK13, HTR1A, SLC6A4, SRMS, HTR2C, PIK3R5, KCNV2, EPHA4, PDPK1, LIPF, SLC12A1, FGFR4, ROCK2, ERBB4, KAT2A, CACNA1S, SGK1, HTR3B, NR3C2, ADRA1D, FLT4, PDE6B, REN, FRK, NDUFS1, TOP2A, NDUFA12, AURKB, PDE6G, CDK15, PIK3CB, S1PR3, CYP11B1, KCNH4, KCNS2, KCND1, HTR2A, F10, DRD2, PIM3, PDE6C, CHRNE, TTK, PTGFR, SCN3A, NDUFA8, BHMT, ANO1, RRM2, KCNC4, PTGS1, PARP3, CA3, CXCR4, EPHA10, KCNG4, RXRA, AMY2A, GRIN3B, KCNB2, CYSLTR1, PAK4, BDKRB2, CHRNB4, PDE1C, NPY5R, KCNA4, PDE4A, P2RX7, GRIK3, CCR9, GRIN3A, KCND3, NDUFB4, KCNG3, CDK19, HDAC10, POLD1, PDE8A, AVPR2, EPHA6, HTR3C, KCNS3, ERBB2, NPC1L1, PDE7A, MDM2, KCNK2, PDE7B, GRIN2D, KAT6A, SRPK1, ATR, IKBKB, BRAF, CDK5, CHRNA1, KCNA1, KCNH6, FAAH, CXCR2, CHEK2, PDE6A, TRPV3, TUBB2B, FGFR3, RPS6KB1, ERBB3, EPHA2, TYMP, RRM1, HTR2B, ACHE, TOP2B, CPS1, DIO1, IDH2, CA13, CHRM5, PPAT, CDK8, PRKACB, CYP3A7, LYN, OPRL1, MAP2K2, ITGB3, BTK, HDAC4, KCNA5, NDUFA9, ALDH2, PDE9A, CNR2, HDAC6, PTGER1, SCNN1A, ODC1, IDH1, PRKCQ, EPHA8, EPHB4, TACR1, NDUFA6, MTOR, TLR9, KCNK3, PRKACG, ATP4A, WEE1, HDAC7, SCN4A, NDUFS3, CASR, PTK2, GABRG2, GGCX, CACNA1I, ATP1A2, NDUFV2, NDUFS2, CFTR, NDUFS6, CYP3A43, TXNRD1, HCRTR2, DRD5, RORC, GABRG3, CA5B, PAH, MAPK11, CDK18, ATP1A3, UGCG, MAPK3, ATP1A4, BRD2, P2RX3, NDUFB11, SCN2A, KCNK18, PIM1, HDAC8, MME, KCNV1, SCN11A, SCN8A, NDUFB5, MGAM, INSR, PTGS2, HPD, KCNK10, S1PR4, SIGMAR1, CDK2, PTGER3, KCNQ5, SCN10A, DDC, CACNA1G, ABCC9, SLC29A1, VDR, NDUFV1, KCNA3, PRKCE, CCKBR, NDUFA1, TACR3, RAF1, PTGER2, GRIN2C, GABRB2, CHRNA3, GART, FYN, PDE4D, S1PR1, IMPDH1, CDK7, CYP17A1, PSMB5, CDK4, POLA1, SCN9A, PDE3B, NDUFV3, MAP3K9, PIK3R3, CDC7, PDE4C, KCNQ4, GRIN1, ADRA1A, TRPV1, RET, POLE, PPARG, NDUFA7, ACE, CA2, PRKCZ, KCNJ8, HTR1B, ALDH5A1, SCN5A, KEAP1, HDAC11, TYR, JAK3, GRM5, MAOB, BLK, PTK6, CRHR1, TUBB2A, RYR1, NTRK3, ADORA2A, PRKCI, PRKCH, ATM, AVPR1B, FASN, CCR1, DNMT3A, HCN4, MAPK9, CHRNG, GRIK1, MAPKAPK2, KCNN4, JAK2, CYP3A5, MMP7, PTGER4, KAT6B, FKBP1A, HRH2, VKORC1, EDNRB, GSR, COMT, PRKCD, CSNK2A1, KCNS1, HTR6, SLC6A1, SLC18A2, PDGFRA, PDE4B, SLC5A2, HSD3B2, PLG, DHFR, NDUFA13, HTR3A, KCNC1, PDE2A, BRD3, CACNA1B, CACNA1F, GPD2, GSK3B, PIK3R1, TEK, PNLIP, NDUFA3, NDUFA10, MST1R, EPHB1, TYMS, CDK16, TUBB1, PGR, OPRD1, NTRK1, NDUFS4, PPARD, CA5A, KCNH7, SLC22A11, EPHA5, CDK10, AURKA, PIK3R2, AR, CHRM2, SLC6A3, GRIK5, MAP3K1, EZH2, PARP2, PDE5A, NDUFAB1, ESR2, PDE6H, EPHA1, GABRA1, EGFR, MTNR1B, GABRG1, KCNH1, F2R, CHEK1, GABRB3, PTGIR, HTR7, CHRNB2, SCNN1G, NDUFAF1, BDKRB1, KCNJ11, MTNR1A, TLR7, TRPM8, NDUFS8, MAPK14, KCNA2, IMPDH2, CCR5, MAPKAPK5, PIK3CD, ADRA2A, MPL, KCNQ1, KCNB1, CDK9, NDUFB8, GUCY1B1, SLC12A3, ADORA1, AURKC, KCNK9, NDUFC1, CHRNB1, KCNH2, NDUFC2, CHRNA7, MEN1, ADA, CA1, CHRM3, XDH, ABCA1, ROCK1

Column: 41467_2023_43134_MOESM2_ESM.xlsx-Biomarkers-Extended_Data_Table_1_SKOOL_sgRNA_library_8_Biomarkers_for_neuroblastoma_in_SKOOL_library
Caption: Supplementary Data 1
Genes (8): PIM3, AURKA, PIM2, PLK1, GSK3B, MYCN, PIM1, ALK
